Paper: PMC13754857
Gene lists read by software from the paper's tables and supplementary files (Rummagene). Names were converted to human gene symbols, whatever the organism studied; row order is not kept.

Column: 41698_2026_1616_MOESM1_ESM.pdf-5-BARD1
Genes (15): BRCA1, TSC2, ESR1, FGFR2, MLH1, CDK12, BRAF, EGFR, FANCA, ATM, KMT2A, ALK, JAK2, CHEK2, ABL1

Column: 41698_2026_1616_MOESM2_ESM.xlsx-SuppData1_SomaticAlt-Unnamed_0; 41698_2026_1616_MOESM2_ESM.xlsx-SuppData9_PFS_alt_genes-Unnamed_0
Genes (45): ZFHX3, KMT2D, ATRX, BAP1, CASP8, STK11, TERT, GRIN2A, LATS1, YAP1, BRCA2, PIK3CA, NOTCH1, KLF5, EPHA3, RASA1, RELN, TGFBR2, ARID1A, FBXW7, SPEN, CREBBP, LRP1B, ANKRD11, AJUBA, EP300, KRAS, FAT1, ROBO1, NSD1, NFE2L2, RB1, PTEN, MAPK1, APC, PGR, TP53, FGFR3, RUNX1, TRIM27, PTPRD, KEAP1, KMT2C, IFNGR1, ERBB2

Column: 41698_2026_1616_MOESM2_ESM.xlsx-SuppData6_HRD_somaticAlt-Unnamed_7
Genes (43): SMC1A, PRKN, ARID5A, BRCA1, ANKRD11, CDKN1B, FAT1, BRCA2, ESR1, DKK2, TERT, H3C2, RELN, DDR2, PIK3R2, ARID1A, DROSHA, CSF1R, EPHA5, PIK3CA, GNAS, ERF, PMS1, TP53, ARID1B, SETDB1, TET1, KMT2D, KMT2C, ATR, NOTCH1, PTEN, ARID4B, BCOR, EPHA3, ALK, IKZF1, NF1, BARD1, MAP2K4, BCL2L11, FAS, MSH2

Column: 41698_2026_1616_MOESM2_ESM.xlsx-SuppData7_HRRgenes_HRDstatus-Unnamed_4
Genes (8): BRCA1, BLM, PALB2, RAD51C, ATM, RAD51B, BRCA2, FANCL

Column: 41698_2026_1616_MOESM2_ESM.xlsx-SuppData8_SignalingPathwayList-Unnamed_1
Genes (641): TENT5C, CTNND2, CYFIP1, XRCC2, ARAP3, ACVR1B, PBRM1, ATR, TRRAP, STAT6, GATA3, ZNF292, STAT5A, RPTOR, EP400, NF1, NOTCH1, SETD4, FANCM, MLH3, SFRP4, BRD9, GFI1, ZFP36L1, KANSL1, BRIP1, CDKN2C, CCNB3, FADD, ITPKB, ZNF143, PAX3, FANCA, HOXA9, CD79A, SETD7, RNF43, ABI3, MYB, PMS1, CBLC, FGF14, RAD51C, NUMA1, HLA-C, KDR, TFE3, CSF3R, BCL2, SDHB, PTPN11, UBR5, STAT1, FLT1, FAT4, PIK3CA, RBBP6, DNMT1, BCL9L, EPHA7, FGFR3, PAX5, PHGDH, SYF2, EED, ABHD5, FANCG, STAT4, RAD51D, FBXW7, PHF6, AXL, SNCAIP, BIRC3, ARID5B, ABI2, NOTCH3, EGFR, CDC42, CDK12, MYC, SMARCC1, RBM10, CTNNB1, RSPO3, ERCC2, PGR, AKT2, EMSY, NF2, IKZF1, EBF1, PIK3C2G, ERCC4, DNAJC21, HOXD13, TBR1, NRG1, TSC2, CXCR4, GNA11, ERG, KDM5C, MAX, DCTD, MAP2K2, KMT2C, FOXO3, EZH2, SUFU, FANCE, MBD4, FGF23, MYCL, BCOR, EIF1AX, ASXL1, SETDB2, PIK3C3, FH, XRCC3, AR, PTEN, DKK4, PPARG, WRN, ABCG2, RECQL4, GLI2, MED12, NIPBL, FAT2, DHX15, ARAF, ACVR1, ARHGEF28, TRAF2, SOS1, KMT2B, ESR1, ROBO1, BTG1, MITF, STAG2, ERBB4, LDLRAP1, ACTL6B, SMAD3, AKT1, MRE11, FOXL2, TP53BP1, SMARCB1, MALT1, PDGFB, CBLB, ATRX, CHD3, PIK3R1, NSD3, PIK3CB, BRD4, TET3, CSF1R, VHL, KEAP1, ARHGAP26, AJUBA, MYCN, NOTCH2, CSNK1A1, NR4A3, CYP1A1, NTRK2, FOXP1, MBD6, HOXA11, HNF1A, FGF4, JARID2, CDKN2A, HOXD11, BTK, MED1, BCL7C, NKX3-1, POLD1, TAF1, TP73, DNMT3A, STK11, ERF, MAP3K6, RICTOR, THAP12, TCF4, ZIC1, CBL, CHD2, ALK, PKD1, GATA2, ETV6, AXIN1, FOXO1, APC, CCND3, PCBP1, MSH3, SMUG1, CUL4B, SH2B3, AMER1, ACTL6A, BRCC3, MAP2K7, PTPRT, YAP1, ERCC5, ABI1, JAK3, TRAF5, RPL22, PTCH1, NBN, CHD4, ZFHX3, EPPK1, KLF6, KMT2A, SS18, SF3B2, BCL11B, PAX8, SOCS1, MEN1, SFRP2, MTOR, BRAF, MYOD1, PPP2R1A, EPHA3, TLE4, BCL6, PLCG1, NSD1, AGTR2, PDGFRA, MEF2B, SDHA, POU5F1, FLT4, MAPK3, AKT3, CASP8, RAC2, NTHL1, DNMT3B, SLX4, RAF1, DKK3, CDH11, KRAS, MTHFR, PARP3, RASA2, TP53, MFHAS1, RHEB, BIRC2, EPCAM, LTK, FGF3, CREBBP, NT5C2, WASF1, CHEK2, KLHL6, KLF2, ARID4A, TSC1, DPF2, WAS, SMARCD3, SETD5, ETV4, KMT2D, CARD11, LRP5, KLF5, CRKL, IDH1, ELP1, TCF3, GATA6, H3-3A, IL6ST, PTPN6, BLM, HLA-A, LEF1, POLE, MPL, MAP2K4, BRCA2, FANCD2, NCOR2, BCL3, SMARCA2, AURKA, SNX25, JAK2, SMARCE1, BCL10, CD274, IRS1, H3-3B, LCK, CYP17A1, WT1, FANCI, TET1, BCL11A, SYK, NCOR1, ACVR2B, NKX2-1, TDG, STAT2, ROS1, PRSS8, MSH2, PRDM1, PIK3R3, NCOA4, ARID3A, PHF10, CD79B, SETD1A, WDR74, FGFR4, JAK1, CNOT9, ARID2, NSD2, POT1, GAB1, STAT3, TLE1, SF3B1, PTPN2, CHD1, KDM6A, ACVR2A, MLH1, TYK2, MAP3K7, CDKN2B, SETBP1, TLE2, PTPN1, IRF2, DDX3X, PTPRD, RAD50, SMARCC2, ARID4B, HOXA13, ETS1, DKK1, CDK6, RASGEF1A, CDK4, CCNE1, BCL2L1, CALR, TBX3, DDX41, CHD6, H3C14, SLC29A1, SUZ12, RAD54L, ZNF471, RPL5, DKK2, B2M, SMC3, ARHGEF12, ELF3, ZMYM4, HGF, SLIT2, MAML2, RAC1, PRIM2, STAG1, SLC1A2, LRP6, YES1, GNAS, LYN, DAXX, MAP3K13, RAD52, SMAD2, NQO1, KIT, HLA-B, MCL1, ARHGAP35, MAPK1, SMARCA4, PDGFRB, PALB2, ARFRP1, APC2, TAF1L, ATM, LATS2, KLF3, HIF1A, QKI, BMPR2, NOTCH4, PPP2R2A, PREX2, SRP72, MEF2C, DPF3, ROBO2, DROSHA, CD58, SMARCD2, BRD7, RECQL, RET, BCL7A, FGFR2, POLE2, FGF10, STAT5B, CYFIP2, CD36, FANCC, RUNX1, TNFRSF14, CTCF, EPHA5, DPYD, EP300, CDC25C, SMC1A, IGF1R, TRAF7, SRSF2, ZFP36L2, POLR2D, DICER1, NTRK1, MET, NFKBIE, DDR1, AFDN, MUTYH, SETD2, PAK5, EZH1, BCLAF1, HRAS, PARP1, RB1, FGF19, GLI1, GATA1, LEPROTL1, RNF169, OTX2, MDM4, MAP2K1, ABCB1, SDHD, CHD8, SMO, SPEN, CTPS1, NPM1, FOXF1, ASXL2, SBDS, FLT3, DCK, CYP2D6, SDHC, AXIN2, NR2F2, PAX6, BRCA1, MYD88, RIT1, RAB40A, CBFB, ZDHHC19, SLC2A9, ARID5A, SMAD4, PHOX2B, EXT2, EPHB1, GNA13, H3C3, SOX2, CTNNA1, LATS1, ING1, NAF1, TLE3, DPF1, BCL2L12, EPHB2, FOXR2, ARID1B, RXRA, TNFAIP3, TCF7L2, VEGFA, KBTBD4, EXT1, WASF2, SETD6, WASF3, ERCC3, AURKB, CD28, TEK, BAP1, PLCB4, CDC27, NFE2L2, ZMYM3, SOX9, KMT5A, SRC, TET2, GSK3B, PPM1D, ELANE, PTPN13, ZNF750, ID3, INPP4B, ETNK1, HOXB13, H1-5, PPP4R2, NCOA3, PRPF8, FGFR1, RAD51B, NRAS, MSH6, CDK8, POU2F1, FAS, BMPR1A, RARA, EGR1, SOX10, TP63, MDM2, SETDB1, XRCC1, CHD9, CEBPA, SMARCD1, FANCB, FAT1, IDH2, TRAF3, CARM1, IGF2R, RAD51, PPP6C, IKZF3, ARID1A, IRF8, SAMD9, MGA, RUNX2, MST1R, RASA1, HOXA3, PIK3R2, CD70, KLF4, CDH1, PIK3CG, CCND1, TNF, BCL2L11, H3C2, MECOM, GNAQ, BCL7B, FANCF, PMS2, TLR4, MAP3K1, ERBB2, COQ6, MED16, APAF1, FANCL, BCORL1, TERT, PARP2, CITED2, ERBIN, SFRP1, CCND2, ARID3C, TCF12, FGF6, FOXA1, TGFBR2, MN1, CDKN1A, BMI1, CIITA, RAD21, POLG, CHEK1, DDR2, BARD1, CUL4A, CDKN1B, FLI1, HDAC4, ERBB3, XPC, IRF4
